Paper: PMC12345201
Source: Rummagene, which extracts columns of genes from supplementary tables. Genes are given as human symbols even where the study used another organism, and not in the table's order.

Column: mbio.01675-25-s0001.pdf-1-Name; mbio.01675-25-s0001.pdf-4-Gene_Name
Genes (13): ACER2, CERS2, CERS3, CPTP, PLEKHA8, SCARB1, SGMS2, SMPD1, SMPD2, SMPD4, SPHK1, SPNS2, SPTLC1
